Paper: PMC8044092
Gene lists read by software from the paper's tables and supplementary files (Rummagene). Names were converted to human gene symbols, whatever the organism studied; row order is not kept.

Column: 41467_2021_22463_MOESM6_ESM.xlsx-Suppl_Data_2-Gene
Caption: 5 CRC patients with data from healthy individuals, resulting in a training set of **2**  Supplementary Data 2
Genes (386): ABTB1, ACAP1, ACO1, ACSL1, ADIRF, AGR2, AGR3, AK2, AKNA, ALDH18A1, ANKS4B, ARAP1, ARHGAP25, ARHGAP30, ARHGAP9, ARHGEF16, ARHGEF35, ARID5A, ARRB2, ARSL, ATG16L2, ATP2A2, ATP2C2, ATP5MC1, ATP5MC3, AXIN2, AZGP1, B3GNT3, BATF2, BCAR1, BCL2L15, BCL2L2, BCL6, BDH1, BDH2, BEST1, BGN, BIN2, BIRC5, BMP4, BOK, BSPRY, C11orf21, C16orf54, C19orf33, C1QTNF5, C1orf162, C1orf210, C3, C5AR2, CA1, CALD1, CAMP, CAPN5, CCL20, CCM2, CCN2, CCR7, CD177, CD276, CD300LF, CD37, CD44, CD55, CDC42SE1, CDCP1, CDH1, CDH17, CDHR5, CDK4, CDK5RAP2, CDX1, CEACAM1, CEACAM4, CEACAM5, CENPF, CFD, CFTR, CHCHD6, CHID1, CKB, CKMT1B, CLDN7, CLEC4E, CORO1A, COTL1, COX6C, CR1, CRB3, CSF3R, CTNND1, CXCR1, CXCR2, DDC, DDR1, DDX10, DENND1C, DMTN, DOK3, DPEP2, ECT2, EEF1E1, EFNA3, EI24, ELF3, EMP1, ENTPD2, ENTPD6, EPCAM, EPHA2, EPS8L3, ERBB2, ERBB3, EVI2B, F3, FBL, FBXL5, FCAR, FCGR2A, FCN1, FERMT1, FFAR2, FGD3, FGFR4, FGFRL1, FGR, FMNL1, FN1, FOLR3, FOXA2, FPR1, FUT2, FUT6, GATA1, GBP3, GGT6, GJB2, GLRX3, GLT1D1, GMFG, GMNN, GNLY, GOLT1A, GPC4, GPR35, GPRC5A, GPX2, GRTP1, GZMH, HACL2, HBB, HBD, HBG2, HBM, HBQ1, HCK, HID1, HK3, HKDC1, HMGB3, HMGCS2, HNF4A, HTRA1, ICAM3, IFITM1, IFITM2, IFT172, IKZF1, IL1R2, IL1RN, IL32, INKA2, IPO5, ITGA2B, ITGAM, ITGB4, JUND, JUP, KIAA1191, KIFC1, LAD1, LAMB2, LAMC2, LDHA, LGALS3BP, LGALS4, LGMN, LILRB2, LILRB3, LIMD2, LIPH, LMNB1, LMO7, LRATD1, LRRC25, LSR, LST1, MACROD1, MACROH2A2, MAGED1, MAP1LC3A, MEP1A, MFAP4, MIS18A, MISP, MKNK1, MMAB, MME, MMP11, MMP25, MMP7, MMP8, MORN2, MPP1, MPZL2, MRPL17, MSRB1, MTIF2, MTRES1, MUC13, MXD3, MYL4, MYO1A, MYO1F, MZT2A, NAMPT, NCF1, NCF2, NCF4, NDUFAF4, NDUFB5, NEK2, NFAM1, NFE2, NKG7, NNMT, NOX1, NQO1, NTMT1, NTPCR, NUPR1, OAZ1, ORM1, OSCAR, P2RX1, PADI4, PALLD, PDHA1, PDHX, PGLYRP1, PHC2, PHETA1, PHGR1, PHOSPHO1, PIK3R5, PIN4, PLCD3, PLEKHA1, PLS3, POF1B, POLR2H, POSTN, PPIL1, PPM1M, PPP1R16A, PPP1R1B, PRAM1, PRAP1, PRKCB, PROCR, PRR15, PRR15L, PRRC1, PRSS22, PRSS8, PRTN3, PRXL2B, PSTPIP1, PTPN6, PYCR1, RAB25, RARRES2, RASGRP2, RASGRP4, RASSF2, RBIS, REG4, RETN, RFC3, RFLNA, RHOD, RHPN2, RIN3, RIPOR2, RNASE4, RND3, RPL41, RPS6KA1, RPS9, S100A12, S100A14, S100A8, S1PR4, SACK1E, SCNN1A, SCOC, SDCBP2, SEC11C, SELENOP, SEPTIN10, SFN, SHKBP1, SIGLEC5, SINHCAF, SIRPB1, SLC11A1, SLC25A37, SLC2A8, SLC39A5, SMIM22, SNCA, SORD, SPATS2L, SPI1, SRC, STAP2, STARD10, STEAP1, STX11, SULT2B1, SYTL3, TBC1D10C, TCEAL4, TFF3, THBS2, THEMIS2, TIMM8B, TINAGL1, TJP3, TM4SF5, TMBIM6, TMC4, TMEM106C, TMEM126B, TMEM14A, TMEM14C, TMEM71, TMEM91, TMEM97, TMPRSS2, TMPRSS4, TNFRSF10C, TNS3, TOP2A, TPM1, TRAF3IP3, TREM1, TRIM22, TSKU, TSPAN15, TSPAN8, TYMS, TYROBP, UBE2C, UBE2T, UGT8, UQCC2, URI1, USH1C, VARS1, VAV1, VMP1, VNN2, VPS51, VSIR, VSTM1, VWA1, WAS, WDR12, WFS1, XPO6, ZAP70, ZDHHC19, ZDHHC9, ZNF467, ZWINT

Column: 41467_2021_22463_MOESM9_ESM.xlsx-Suppl_Data_5-ABL1
Caption: probes for these six regions (total ~24 kb) and performed targeted sequencing (~300x) on **5**  Supplementary Data 5
Genes (99): ACVR2A, AKT1, ALK, APC, ARID1A, ATM, ATR, AURKA, B2M, BCL9L, BRAF, BRCA1, BRCA2, CALR, CANX, CDH1, CDKN1B, CDKN2A, CHD4, CSF1R, CTCF, CTNNB1, DCC, DDR2, DMD, DOT1L, EGFR, EP300, ERBB2, ERBB3, ERBB4, ESR1, EZH2, FBXW7, FGFR1, FGFR2, FGFR3, FLT3, GATA3, GNA11, GNAQ, GNAS, HLA-A, HNF1A, HRAS, HSPA5, IDH1, IDH2, JAK1, JAK2, JAK3, KDR, KIT, KMT2C, KRAS, MAGI3, MAP2K1, MAP2K4, MAP3K1, MDM2, MDM4, MET, MLH1, MPL, MTOR, MUC17, NF1, NOTCH1, NOTCH4, NPM1, NRAS, PDGFRA, PDIA3, PIK3CA, PIK3R1, POLD1, POLD2, POLE, PTEN, PTPN11, RB1, RBM10, RET, RNF43, SMAD2, SMAD4, SMARCB1, SMO, SOX9, SRC, STK11, TAP1, TAPBP, TP53, TSC1, TSC2, VHL, ZFP36L2, ZNRF3

Column: 41467_2021_22463_MOESM17_ESM.xlsx-Suppl_Data_13-CDH1
Caption: burden, with either VAF >15% based on a panel of 77 genes (Supplementary Data **13**)  Supplementary Data 13
Genes (76): ABL1, AKT1, ALK, APC, ARID1A, ATM, ATR, AURKA, BRAF, BRCA1, BRCA2, CDKN1B, CDKN2A, CSF1R, CTNNB1, DDR2, DOT1L, EGFR, ERBB2, ERBB3, ERBB4, ESR1, EZH2, FBXW7, FGFR1, FGFR2, FGFR3, FLT3, GATA3, GNA11, GNAQ, GNAS, HNF1A, HRAS, IDH1, IDH2, JAK1, JAK2, JAK3, KDR, KIT, KMT2C, KRAS, MAGI3, MAP2K1, MAP2K4, MAP3K1, MDM2, MDM4, MET, MLH1, MPL, MTOR, NF1, NOTCH1, NOTCH4, NPM1, NRAS, PDGFRA, PIK3CA, PIK3R1, PTEN, PTPN11, RB1, RET, RNF43, SMAD4, SMARCB1, SMO, SRC, STK11, TP53, TSC1, TSC2, VHL, ZNRF3

Column: 41467_2021_22463_MOESM10_ESM.xlsx-Suppl_Data_6-Gene; 41467_2021_22463_MOESM10_ESM.xlsx-Suppl_Data_6-Symbol_Gene
Caption: low-cost estimation of ctDNA burden. The CRC model only requires cfDNA relative coverages at **6**  Supplementary Data 6
Genes (41): ACVR2A, AKT1, APC, ATM, ATR, BCL9L, BRCA1, BRCA2, CDH1, CHD4, CSF1R, DMD, DOT1L, EGFR, ERBB4, FBXW7, FGFR1, FGFR2, GATA3, GNAS, JAK1, KDR, KIT, KRAS, MAP3K1, MTOR, NOTCH4, NRAS, PDIA3, PIK3CA, POLD1, POLE, PTEN, PTPN11, RNF43, SMAD4, SOX9, TAP1, TP53, ZFP36L2, ZNRF3

Column: 41467_2021_22463_MOESM12_ESM.xlsx-Suppl_Data_8-Gene
Caption: different solid tumor types, Fig. 5b, yielding 792 blood-specific candidate NDR features (Supplementary Data **8**)  Supplementary Data 8
Genes (263): ABHD5, ABTB1, ACAP1, ACRBP, ACSL1, ADAM8, AHSP, AKNA, ALAS2, ALOX5, ANPEP, AOAH, APOBEC3A, ARAP1, ARHGAP26, ARHGAP9, ARID5A, ARMH1, ARRB2, ATG16L2, ATP6V1B2, AZU1, BIN2, BMX, BPI, BTK, BTNL8, C11orf21, C1orf162, CA1, CA4, CAMP, CARS2, CCDC88B, CCND3, CD177, CD244, CD300E, CD300LB, CD37, CD44, CD53, CDK5RAP2, CEACAM3, CEACAM4, CELF2, CFP, CLC, CLEC12A, CLEC4D, CLEC4E, CMTM2, CNN2, CORO1A, CORO7, CR1, CSF3R, CXCR1, CXCR2, CYBA, CYRIB, CYTH4, DEF8, DEFA1, DEFA1B, DEFA3, DEFA4, DENND1C, DENND3, DHRS13, DHX34, DMTN, DNAH17, DOCK2, DOK3, DYSF, ECE1, EGLN2, ELANE, EPB42, FBXL5, FCAR, FCGR2A, FCGR3B, FCN1, FERMT3, FES, FFAR2, FGD3, FGR, FKBP8, FLOT2, FMNL1, FOLR3, FPR2, FUT7, GATA1, GCA, GNG2, GNLY, GP9, GPSM3, GRAMD1A, GRAP2, HBA1, HBA2, HBB, HBD, HBG1, HBG2, HBM, HBQ1, HCK, HCLS1, HK3, HMBS, ICAM3, IFI30, IFITM1, IFITM2, IL16, IL18RAP, IL1R2, IL2RG, IMPDH1, INPP5D, ITGA2B, ITGAL, ITGAM, ITGAX, ITGB2, JAK3, KCNAB2, KCNE1, KLF1, LAPTM5, LCP2, LILRA1, LILRA5, LILRB2, LILRB3, LPAR2, LRCH4, LSP1, LST1, LTB, LYL1, MAN2A2, MEFV, MKNK1, MLKL, MMP25, MMP8, MPIG6B, MPO, MPP1, MSL3, MSRB1, MX2, MXD3, MYL4, MYO1F, MYO1G, NABP1, NADK, NAIP, NAMPT, NARF, NBEAL2, NCF1, NCF2, NDEL1, NFE2, NLRC4, NLRC5, NLRP12, P2RX1, PADI2, PADI4, PARVG, PEAK3, PGD, PGLYRP1, PHF21A, PHOSPHO1, PIK3R5, PLB1, PLBD1, PLCB2, PLCG2, PPBP, PRAM1, PREX1, PROK2, PRTN3, PSTPIP1, PTK2B, PTPN6, PYGL, R3HDM4, RAB24, RAC2, RASAL3, RASGRP2, RASGRP4, RELT, REM2, RGL4, RGS19, RIN3, RIPOR2, RNF166, RNF167, SAP25, SASH3, SECTM1, SELL, SEMA4D, SHKBP1, SIGLEC5, SIPA1, SIRPB1, SLC11A1, SLC12A9, SLC16A3, SLC2A3, SLC38A5, SLC43A2, SLCO3A1, SMAP2, SORL1, SPI1, STAT5B, STK10, STXBP2, TACC3, TAGAP, TALDO1, TBC1D10C, TBX21, TBXAS1, THEMIS2, TLR6, TMCC2, TMEM71, TNFRSF10C, TRAF3IP3, TREML2, TRIM25, TUBA4A, TUBB1, UBE2D3, UNC13D, USB1, VASP, VAV1, VMP1, VSTM1, WAS, XPO6, ZAP70, ZDHHC18, ZDHHC19

Column: 41467_2021_22463_MOESM11_ESM.xlsx-Suppl_Data_7-Symbol_Gene
Caption: the expected SNVs in all the samples with positive NDR-quantified ctDNA burden (Supplementary Data **7**)  Supplementary Data 7
Genes (9): APC, ATR, BRCA2, ERBB4, GNAS, KRAS, MAP3K1, TP53, ZFP36L2

Column: 41467_2021_22463_MOESM13_ESM.xlsx-Suppl_Data_9-Gene
Caption: distinct cancer types (Fig. 5a). To further systematically test this idea, we performed deep (~72–**9**)  Supplementary Data 9
Genes (10): ACSL1, ATG16L2, GP9, HMBS, LILRB3, MX2, NLRP12, PRTN3, RASGRP4, SLC11A1

Column: 41467_2021_Article_22463.nxml--Gene
Caption: 5 CRC patients with data from healthy individuals, resulting in a training set of 23**1**  NDR features predictive of ctDNA fraction in CRCSHKBP1ACSL1BCAR1RAB25PRTN3LSR
Genes (6): ACSL1, BCAR1, LSR, PRTN3, RAB25, SHKBP1
